Gene lists read by software from the paper's tables and supplementary files (Rummagene). Names were converted to human gene symbols, whatever the organism studied; row order is not kept.

Genes (308): PDS5B EXOSC8 UBB FGF22 H2AJ CDCA8 CCNE2 ATP2A1 GNGT1 PARK7 SLC20A1 RAB3IL1 CHRNE PLA2G4A PSMD10 TOMM6 SEPTIN4 SPTSSA H4C14 OPHN1 PSMB6 GNB2 CCL25 CENPX CCRL2 TRAF6 H2BC9 RBX1 SPOP CLDN3 COX4I1 H2BC14 IRF3 RPL39L H3C1 ALMS1 NUP35 H4C15 PPP2CA H4C1 PSMD13 DCX PPY ELP6 H2BC3 PRPF19 HDAC1 CRCP SPON2 NFYC POLR2A PSMB10 NUP153 CDK1 TOMM70 PSMC2 LUM ITCH BMPR1B ATP1B2 CYP2U1 ATF2 PARP9 PPM1F ANAPC2 PSME2 SCP2 FOXO4 HHAT PLEKHA1 TGFB1 H3C7 PSMD12 H2AC14 CHRNB4 SNRPA TAF7L SEM1 COPS4 PLD4 WNT7A SLC44A1 MRPL1 H2AC7 JUNB CEP63 KIF3A KDELR2 S100A12 ATRIP ABCA1 DEFB124 HIRA TBL1XR1 GATAD2B POLE3 ADCY8 ERBB2 SEC13 UTP25 SLC25A27 H4C12 FBXO4 H2BC15 DVL3 PSMF1 AKR1A1 PIK3R1 ADAM10 PSMD11 COG6 EIF2B1 ACD PCNA USP13 NEU4 IFNB1 ADM2 COL15A1 CSF2RB COL5A2 H2AC18 KIF22 CUL4B H2AX RAB40C RPS27A FGF18 SCLT1 PSMD14 RAD21 NSD2 IRF4 CYP2A13 TRIM25 PSMD7 POLR2E TATDN2 HLCS PSMA5 AWAT2 INHBB ARHGEF12 PCOLCE2 HSP90AA1 EGFR NUP205 PSMB9 HAUS1 HPGDS SLC39A4 ITGA2 PRKACB GNPDA2 NFKB2 SUPT4H1 ORAI2 GATA4 UBE2M ITGB3BP ERLIN1 S100B SMS H4C3 H4C13 CAMK2G SYT2 CDH11 ENPP6 AGO1 HIVEP3 PSMD4 H2BC13 PTGIS A2M TRPC1 MCPH1 MTA3 UBC SLC22A15 SNRPE BTRC PSMB4 GPC4 TOP3A SPRED2 MALT1 ABCG5 NDUFB6 TRMT10A PPFIBP2 ELOVL3 PSMD6 CD63 BET1 APOA4 ATP11A TRPM8 GNA13 EIF2B5 ACTA2 FRS2 CCND1 BTC UBA52 COL1A2 PSMD3 POLR2G NRG1 ADAMTS10 GTF2H4 HLA-F PAK1 FGD3 PSMA2 ZBTB16 ATP2A3 COL20A1 CENPI DPAGT1 VRK1 H4C11 ZNF143 PSMB3 NELFB GNG10 PTK2 YIPF6 THSD4 JAG2 AGO3 OR1M1 CYBA TUBB2A ATG4B TRAPPC6B TFPT H3-3A NUP93 ACTG1 PSMD8 H2AC12 ATR B3GNT9 CEP43 NELFCD RPL7A TRAF3 TAB3 SND1 PTPN11 CLTC PSMB2 FGF12 MATN3 KRT86 NFYB HBB WWP2 CD226 KALRN DOCK6 GNG12 SLC11A2 IFT56 SURF4 PSMB5 MAP1LC3B NCSTN GRHL1 UBE2G2 CEPT1 SOX6 LDLR MAP2K1 PSMC3 PSCA PCNT ITGAV TSC1 TLE3 H2AC4 AK8 COL4A6 IRF7 PPP6C CD3E TERF1 WNT10B PPP1R12B NUP214 COPS6 PTGES3 CACNA1C PSMD2 ATP6V1B1 RPS10 DYNC1I1 SPTB RAD51D COL6A6 CLDN4 TAF4 ADRA1A PPP2R1A CHCHD6 H3C11 MAPKAPK2
Column: medi-104-e44002-s001.xlsx-Supplementary_table_6-Gene_61

Genes (315): KSR2 PGAM2 HPRT1 MAD2L1 NEK7 H2BC26 AMACR ESRRA MRPL51 SGPL1 H2AC19 UBB DUSP7 H4C1 APOC3 STX1B CSNK2A1 MOCS3 COMMD9 KIF1A CTNND1 AKAP13 RNF185 PKMYT1 COLGALT2 DEFB123 GNG4 OSBPL1A MTARC2 CREB1 SLC6A20 NAPG RAB31 CBR3 TUBB4B CLOCK CAMK2A HLA-DQB1 RGSL1 KIF2C H4C5 SLC6A4 CDKAL1 ARHGEF1 POLR2G EIF4E3 PIK3R2 HIF1AN GRIN2B CPA3 WRN CAMK2B NUP35 LAMA1 NCOA2 H2AC4 PHC3 GBA2 KRT75 RORC PSMB4 VAV1 HLA-DRA GAPDHS MAPK3 HFE DLK1 ERCC3 PSMA7 TNNC1 GRIN2C UBA3 CD96 FBN2 CCR2 H4C2 CPAP CTBP1 SLX4 GPC3 TLN1 TXN2 SEH1L PIK3R1 MGLL H4C15 ENAM RPS3A ALG14 TOP3A IL2RB PCNT HEBP2 SLC25A15 ACVRL1 H2BC9 RPS3 GTF2H5 GABARAP TNXB H3C12 NEURL1 PKLR COX11 SSBP1 SPI1 NRAS GTF2H2 H4C16 NUP50 NEU1 AP2A2 RAC2 RPS25 NNMT TRIM9 GNAZ ATG7 GTF2H4 SSTR4 EXOSC5 COX7B HDAC2 TRPC1 H4C13 PLXNB3 NDUFB8 RRAGA IFIH1 HIKESHI LAT NUP85 DYNC1I2 CLTC KIF21B PSMC1 KCNJ4 PAM16 MAPK1 MTMR4 RPS27A FZD7 H3C1 PSME3 KERA GNG3 EPHX2 GNG12 GALNT4 IFNA10 CENPS TUBB2B MZT2A NUP93 CRTC2 SEM1 VCP H4C9 LY96 PSMB8 TRIM6 UTP20 CDC42 PSMD12 COL6A6 PSMA8 OR8B12 SMC4 H2BC14 ELF2 NTRK2 UBE2N LPIN1 CCNA1 H4C12 CREB3L1 SLC6A12 FABP4 PSMD6 PSMB2 NDC80 BAP1 AKR1D1 PSMA6 H3C15 KIF12 F8 MAPK7 PTPRC FGF2 ANAPC15 NR5A2 H2AX SUPT5H FXYD6 KPNB1 RASGRP1 CLDN2 TUBB PRKDC HSPG2 MAGOHB EXOC8 FGF10 SMC3 PSMB11 DNM2 CDH13 RHOG POLE4 PSMB3 PSMD3 MAPKAPK2 PTPN12 GNG5 CDKN1B POM121C PRKAB2 UBE2D2 CEP57 MRPL36 ANAPC2 GPS1 H2BC13 LY6D TDRD9 MLLT3 BCL10 CD3D H2BC3 CDK5 PICK1 PSMA5 U2AF1 RPS14 POLR2C IRS1 CYP11B1 UBA52 YEATS2 NDC1 ALYREF ELK1 ELP4 YKT6 FGFR1 MDM4 RPL34 FOXO1 AP1S2 RMI2 CHML CUL4A ADCY9 TUBA3E ADAMTS13 H2BC12L CANX ATP6V0B PSMD4 MKNK1 CDC26 PRKCA ADCY7 MAML3 PPP1CA TNFSF13 CYP2A7 HOXB4 ATP5MC3 GRM5 PSMC2 AP2M1 BRAF AXIN1 PSMD9 INPPL1 SNX9 AKT1 TNFRSF10B RPS6KA3 UPF3B ADAM17 NFATC1 FGFBP3 IL4R FKBP8 ATM CRK CUL1 ANAPC1 H4C14 PSMD11 RANBP2 CHUK DYNC1LI2 HDAC1 SLC7A10 ASB9 VEGFC VAV2 SEC16B HAO2 PSME4 UBC GNRHR POT1 PARP16 COPG2 PSMD1 ARFGAP2 SLC4A10 COL1A2 TUBB6 SIAH1
Column: medi-104-e44002-s001.xlsx-Supplementary_table_6-Gene_62

Genes (303): SRSF9 USP34 ACSM1 APOBR CHTOP PSMD2 COL11A2 ORC2 YWHAB CYP21A2 PSMA5 NCAPD3 PSMA1 ABCA8 NUMB UBC COL24A1 ABCE1 SEC23IP FCHO1 BMI1 GUCY1A1 H2AB1 COL3A1 HEY1 JUN POLR2C HNRNPL SFTPD PSMA8 DNM2 CEP57 KMT5B SLC38A1 LAMTOR2 CSNK2B AKT1 H2AC6 H3C10 RBBP4 CTSB PSME3 XRCC2 TRAPPC2 CIITA ATXN3 NECTIN4 RPL21 VBP1 PSMC2 VPS37A GNPAT HCRTR1 KCNIP3 MRPL13 WNT4 OR4D5 FDXR GTF2E2 GNG4 PSMD1 CARM1 AKT3 MPG PPP3R1 RAB12 PSMD7 JCHAIN UBB RALGAPA2 B3GALNT2 NBAS ILK TP53INP1 ERLEC1 XPO1 ADAMTSL2 PPP2R5D DNER ITGA1 NRIP1 ATP10B H4C11 SRI UBE2L3 COX11 AHCYL1 GALNS NMU H2BC3 GCK S100A12 H2AC15 H4C14 FOS SEC13 CUX1 VAMP4 THBS1 CYP3A4 RAB21 H2AC7 PNPLA8 CDC42 MDH2 H2AC1 GHSR PSME2 PSMB11 PSMB8 SEM1 PSMB10 TUBB4B PSMC6 H3C8 PSMB5 NMUR2 MTRF1L HLA-B MAPKAPK2 TOP3A EXTL1 SMAD2 PRKAR1A FGG RPL10L HRAS H2AJ GMPPB CLDN9 INPP4B RBX1 ITGAX PLEKHG5 GNG3 NFKBIE PLCG1 H2BC14 PSMD11 H2AC14 NOD1 BTRC ANO7 SIKE1 RPS13 FGF17 ITGA10 DOCK1 CHEK1 H4C3 DCTN3 SHC3 ANAPC7 H2BC12 RFC3 PKP1 NRF1 DEFB119 INSR RPL37 AP2M1 CHN1 COPS3 GRIA2 SLC16A1 ADCY8 PRKACG BCL2L11 PPCDC CHAT FURIN ZP1 NUDT13 HDAC3 SEC22A CD8A CDC26 HEATR1 PRKAA2 FXYD2 TIMP1 ARF3 POLR2F APBB1IP TAB3 IL1RAPL1 RELA DGKD ACBD3 H4C1 CENPT CD36 ANAPC10 ACADS SMPD1 IKBKG THOC1 PIP4P1 TRAPPC11 KCNK10 NR5A2 CDKN2D SERPINH1 RPS4Y1 MAPRE1 MTRR RPP30 NUP88 GNB3 ADCY5 POLR2L PSMD3 POLD3 PTGIS AURKB TUBAL3 MEAF6 FOXO6 PRKACA H4C12 SYTL1 CD19 HAUS1 ADORA2A HDAC6 PSMD9 H2AC8 NDUFA2 CALM1 KIF2C POLR2E MOV10 ADRA1B PSMB9 JAM3 MMP12 DECR2 IL2 H4C2 PIGV CEP70 H3C13 POLR3E PIK3CG SLC6A18 FPGT FZD1 FAU H4C5 MEN1 KIF17 CLTCL1 UBA52 COL2A1 CAMKK2 COX19 PSMC3 TUBA1B KRT6C CBX2 LRP12 RFC4 YWHAE UCN POLD4 GTF2F1 PIK3AP1 RAC1 HSPA4L DDX39B ATP5PF TNFSF10 NUF2 H2AC19 CEP135 FZD3 H4C9 H2AZ1 H2BC1 RMI1 FAM114A2 NABP1 GP2 ADAMTSL4 COPS7B ORC1 INPP5D ISG15 PRKAA1 RPS27A E2F1 MGRN1 TICAM1 RPL23 NRAS GATA5 ERCC6 SPTBN4 PPP2R1B PSMB4 GTF2H5 TNRC6B SLC25A26
Column: medi-104-e44002-s001.xlsx-Supplementary_table_6-Gene_63

Genes (300): SRP19 PTPRO HSPA12A PLK1 HDAC7 PREX1 GRB2 SCN1A CHCHD1 HNMT IFNA2 FGF18 PSMB3 AKT3 GBP6 CTNNB1 RIPK3 FBN1 ORC4 DUSP7 LAT PTPMT1 QTRT2 PDHA1 PSMD4 PPIB GYG1 PSMA7 EIF2AK2 GHSR HP H2BC26 NUP153 FCF1 BTC ZC3H11A PPIE GBF1 PGM2L1 RXFP2 RPL36 SLC8A2 CTSK NLGN1 PSMB11 H2BC5 USP10 GNA14 PSMB6 RPL5 CD180 TTC21B NRAS PIP5K1A RANBP1 NSMCE1 PSMD1 PIP4K2C H2AC20 CENPA TMED7 PPP4C TRIM27 NFATC1 POLR2K STAG1 H3C4 H2AC7 SLC44A5 PSMD2 SH3KBP1 FOXK1 FKBP6 H4C6 CDH18 ADCY2 NMT2 CDKN1B SNRNP70 DNAJC5 PSMD6 AGT CYP3A7 PPARD MTERF3 PARP1 UBE2N PPP2CA PSMA6 YWHAH ACTN2 HUS1 PSMD11 GABRA4 MMAB TFB2M OGN SLC10A2 TRPC7 KNL1 SALL4 ANG HLA-A SLC7A5 SARNP CUL1 CEBPB MAN1C1 B4GALT4 GLYATL1 SLC30A8 STOM RPL10 TGIF1 CDC23 CBFB OLA1 CCT8 NDUFAF6 FURIN ACOT9 SLC26A1 RBSN ISY1 CDKN2A H4C4 DDX1 PSMC3 GNG5 ARIH1 ITPR1 CSNK2A2 SGK1 CD52 AKAP13 COL5A2 PSMD9 ATP6V0E2 MMP15 ACER1 H4C12 H2AC8 YWHAE H3C12 TAF13 THSD7B CEP164 MRPL18 ZW10 WNT9B ABCA3 OBSCN TAF7 OR13H1 CAND1 KLC4 CCND1 HSPG2 PDGFB RAB13 RBBP8 TUBB2A NEK2 SERPINE1 H2AB1 NOS3 DYNC1H1 TP53 CPSF4 METAP2 CXADR RPL36AL FGA PSMB7 COL5A3 HMGCL H2AC18 CXCR4 PSMC6 CDC16 ARHGAP22 POLD4 H3C11 ARPC5 SFRP1 S100B CTSS ACTB STX5 UBE2H H2BC14 RAB44 RPA1 PSME3 TRAPPC1 H2AC14 HIP1R LNX1 PPP1CC CCKBR SLCO1B3 NUP214 COPS2 CACNG8 USP42 EPHA6 YWHAZ AGTR1 SNAPC5 MOCS1 HSP90AA1 P4HB PPP2CB POU2F1 MAPK7 NDUFV1 DCTN2 PSMA3 H2AC1 DOLK NOTCH4 PSMB9 PABPC1 CDC20 SLC7A7 BLM MYD88 H2BC15 UBB JUN WRN LAMB2 KRT4 NET1 UBA3 PSMB10 PSMD7 VANGL2 TK2 PTK2 H4C15 SEH1L TEX12 HGS NCOR1 PRKCD MFN1 IL17RA PSMF1 NCF4 PSMD13 RPS27A CHCHD10 H2AC19 RPS6KA2 PSMA1 COL4A3 MTRR SRSF3 MYO5A UBE2D2 GOLM1 TUBA8 IGF2BP1 SHC1 PIK3R3 RANBP2 PRSS2 H4C1 CRK RUVBL1 CCNT1 ATM ADCY1 CEP41 PRDX2 H4C2 DYNC1LI1 SLC13A4 KCNV2 KRAS DEFB112 UBE2C PDE11A UPF2 H4C5 KCNJ5 PTTG1 H2BC3 ATP6V0D1 POLR2L CYP2A6 TUBA3E ADAMTS9 IHH TRAPPC4 PLXNA4 PCNT ALDOA NCOR2
Column: medi-104-e44002-s001.xlsx-Supplementary_table_6-Gene_64

Genes (292): DENND5B RBCK1 H4C12 RRM1 GSTP1 RPL7 HERC2 CHD4 U2AF1L4 INS HMGB1 SCO1 PLEKHG5 PSMA2 MAT1A CTSD SP1 GRB2 HRAS PRKCA RXRA ARF1 PSMC3 KDM1B RAF1 GNGT2 MAPKAPK2 IRAK2 NOD2 PSME2 OR2K2 STAT3 H4C13 ALMS1 SYT11 IRF9 EGFR DEGS2 CHCHD3 RARRES2 ZDHHC21 TRIB3 RAB7B BLOC1S4 FBXO31 CKAP5 CYFIP2 EEF1A1 PSME3 SFI1 PSMD9 GNAQ ANAPC15 HDAC1 NTS GLRB GOSR2 FGFR1 PSMF1 NQO2 ALDH1L1 SLC26A7 SLC2A9 CYP11B1 GTF2H5 ABCD3 FZD5 H2BC21 RBX1 CIDEC SPTA1 H4C16 ITGA9 EXOSC9 RIT2 COPA MT2A ACSL3 AAAS PSMA3 LMO1 PSMA8 ADAMTS18 BTRC UBB PSMC5 H4C4 TOMM20 MLST8 POLR2L TAF3 H3C13 TAF10 TMEM67 RPL30 UBE2E1 CDC25A ADCY1 HGSNAT H2BC3 PSMD12 HPR SELENOI RMI1 TUBA1A BRIP1 ARSF H3C10 PARG RHAG RPS12 RPS27A SERPINA1 TUBB2A PITPNM1 RAB5A NDUFS5 BMP1 CHRNA2 GNB1 TUBB4A PSMD10 PSMD4 PSMA7 FGB PSMD6 RAB8A H3C1 SATB2 LIMS1 NCSTN MUC21 CRYM PFKFB3 G6PC2 NLGN2 ELOB CENPC COL5A3 PRKCE AKT1 SQSTM1 H2BC12L BAG3 FGFR4 CLDN23 POLR2A OSBPL3 MTMR10 RELA PSMB10 CNOT4 UBA52 POLR2D COL3A1 SHC1 KIF3A SF3A2 LYN KRT74 PSMB4 EME2 CATSPER3 PSMA5 TIAM1 BAG5 COLEC12 PSMB9 NELFE SLC26A1 CDX2 PRND CENPO H4C11 NDC1 GYPC ARHGEF6 RBBP7 GALK1 PSMB2 PSMD2 RPP38 AP4E1 MAGOHB H4C2 NUP205 COL15A1 H4C5 PIK3CA PTEN AP1M2 POLE H4C8 TRAF6 HDAC4 ABCC9 PRKACG ALG10B MTA2 FRAT1 UBE2I TUBB2B RPL27 LAMB2 LBP CAPN15 MRPL52 TUBA3D MYO1C ST13 RPA2 SLC25A19 PHC3 PSEN1 UBC RNF146 ADCY6 SLC30A8 MMRN1 GALNT10 PSMB3 RAB3GAP2 BIRC2 ANAPC7 H4C6 PRKACA UBE2D1 PPWD1 HDAC2 PIK3R1 LGALS3 H4C3 CTTN NOTCH1 RPL27A CD28 GIP MUC4 POLR2F UGT1A6 DYNC1LI2 TIMM23 LAMC1 SMAD4 ATP5F1C PRKCD ADCY4 H3-3B CHEK2 OPN4 ITGB3 KAT2A CSNK1A1 RCL1 GYG2 KCNG4 SMC1B NRG1 CASQ2 FDX2 RNPS1 H2BC14 PSMD13 CCNA1 USP7 GNB3 KIF5A ERCC4 TNNT2 DDB1 DEFB108B H2BC26 TBP ASB2 UBE2N CCNT1 UQCRB CALCA MED4 ATP1B1 INSIG2 COPS7A SUZ12 DKK4 RFC5 TUBB1 CSNK2A2 H4C14 SOCS3 IFT46 NFATC1 FBXW5
Column: medi-104-e44002-s001.xlsx-Supplementary_table_6-Gene_65

Genes (290): UBA52 POLR2D ANO4 PSMB4 KIT RPL13 HSPB8 CD36 PRKAG2 PSMD6 PANK2 FOXM1 H4C6 MYL12B GGT6 SENP5 ERCC2 PSME3 PPP1CC MAP3K7 H2BC15 CDC37L1 H2BC12 CEP57 UBQLN1 RAB4A INCENP AKT3 AP2A1 BTRC ADRA1D SRSF2 EYA1 ATP1B3 WNT5A TUBA1A OR2M4 COL6A1 ADCY7 TGFB1 COL3A1 PTPN11 NKIRAS2 PGK2 LIN7B PCBP2 MMUT H2AC6 LRP8 PSMD2 PPP2R1B EXOSC8 ECSIT FDXR AURKA SLC16A10 TGFBR1 H4C5 IRS1 RANBP2 SLC2A3 KDM6B ANAPC2 SAA1 PTGIS ARL1 PSMC3 GEMIN5 NEGR1 HDAC5 MAPK7 PRKACA POLE CBX2 NINL SDK1 CACNA1D DNAJC7 REEP5 ACOT2 TXNIP LEP SLC67A1 MRPL57 SRF EGFR CDK5 TUBA1B HCK PSMC2 HSP90AA1 HHIP CDC20 WIPI2 H2BC1 RAB10 TCF7L2 ADAMTS16 COX16 MYO1C OPN4 IDE EGF CASQ1 TRIB3 SMG1 CHRNA4 SLC5A12 TLE1 CAMK2B ST8SIA3 OPRM1 H2AC8 PTPN18 HIGD1A ST3GAL6 ATP5MG MRPL2 IKBKG TGS1 GRP MCM3 CHKA H3C8 NCBP2 TUBB4B F5 H2BC21 NUP98 SH3KBP1 EDN1 SBSPON PSMD1 EP300 PKD2 CEP290 TRPM6 HADHB COG2 PSME4 FGF19 NDUFS2 MCF2L GRB2 TIAM1 H3C4 ARPC2 H2BC13 ZW10 ERBB4 TK1 BLOC1S3 PSMA8 SLC18A2 H3-3B MAGED1 TUBA3C PSEN1 SEM1 PPP2CB DLGAP1 POLR2A PSMA1 AP1B1 CDC42 TAF4 PTGFR H3C12 COL6A5 TAF10 SEC11C PSMB2 H4C9 YWHAZ ITGAV PSMC1 GNG7 CGN H2AC20 TAB2 PTPN2 H2AJ MPHOSPH10 RBM8A CYBB ENO3 PDE6A BCKDK AMN LRP2 ITPR1 H2BC5 CAP2 LMNA WIPF2 SSNA1 CENPI PSMD12 H2BC14 COG5 PTH1R FZD10 SOCS1 TBC1D7 CHST7 TAF7L TAB3 CDH2 PSMD5 SMAD3 FCGR2B PSMB8 SLC26A2 GNG3 NUP210 UQCRFS1 RAD9B HLA-DPB1 H3C7 KIFAP3 MAP3K11 NUP205 RBX1 IFNG RFC3 TRAPPC12 ABCG8 SPHK1 PPP2R5C HENMT1 CCNB1 ELMO1 TUBB2B STIM1 EGR1 CD1D ANK2 SPSB2 EIF3H H3C10 ABR IRAK1 S100A12 PFKM RPL30 UBB COPS6 CENPE DDIT4 MED1 KRT72 ING5 B3GALNT1 KCNAB1 STAG1 DYNC1LI1 H2AB1 ARAF CKAP4 TUBA1C PSMD9 COPG2 STARD8 STUB1 MALT1 HSPA8 RPL8 POLR2I IRF1 CDK2 POU2F1 SLC35B3 COL6A6 MUC12 IFNA7 ATG13 ING4 H4C3 S100A7A PTPRJ ELOA2 PSMB11 MDC1 H2AC19 SAP18 COL4A3 GOSR1 PPARA H2BC17 CLEC10A
Column: medi-104-e44002-s001.xlsx-Supplementary_table_6-Gene_66

Genes (289): RELA ARHGEF37 ELOB MAML3 TLE5 H4C1 S100A12 SYT8 NUP98 CCT3 H4C4 ADCYAP1R1 KIF18A HNRNPUL1 PSMB9 PSMB11 SUMO3 ITGAX TRAF3 PFN1 UBC HLA-DRB4 IFNA14 RRP36 INPP5D KNL1 POR EBAG9 RNF2 AREG NRG2 PSMD2 POLR2A MPI POLR2H RTEL1 SYT9 SLC39A2 RAE1 NDUFA3 ITGAM SLC25A11 HARS2 NOD2 LMNB1 KCNB1 CTR9 CDC26 H2AC14 IGF2R TNIP2 NUP35 RASGRP3 MAPK11 RPL7A CD59 SUDS3 OR11H1 E2F3 PSMD10 PPCS IRF7 MED16 REPS1 DCTN1 HK1 CLDN20 CBS H3C12 NKIRAS1 PRKACG KCNG2 FAH APLNR CEP63 H2AC8 NAPRT HRAS RPL26 RORA PSME3 RPSA H4C13 CHMP2A PSMD6 SLC32A1 OR1L6 RAD17 COL6A2 RPL3 PBX1 USP22 H4C15 POLR2L H4C16 CD1A SKP1 CDK4 CYP4A22 CHPT1 PIGG CTDP1 SENP8 TUBA1C KALRN MCEE UBE2D2 IDE CHMP2B NUP188 ATP5PD UTP20 BTRC WDR35 RAN NDC1 PCM1 ADAMTS19 MUC5AC CCZ1B SEC13 DUSP7 SHH WEE1 H4C11 LDHA NBN DENND4A ALDH3A2 H2BC17 UBE2V2 TWNK H4C5 PSMC3 SERPINB3 PARP1 ATP5MC1 DNMT3A MUC20 PTGFR RACGAP1 STXBP2 H3C8 CASK PSMD9 H2BC13 GNG3 CALM1 H2AB1 SRD5A3 NUP85 GNG7 COL28A1 GLB1 ARHGEF16 DNA2 NCOA6 PSMD13 FBXW11 KRAS FBXW7 SLC39A7 PTPN11 SYVN1 MDM2 IL6 GNB2 SMARCA5 NUP210 HBEGF PGAM1 ICAM4 LPA CHST8 DAG1 NXF1 SLC1A2 IL36G MAPK13 EGFR H2BC12L H3C7 PIK3C3 SUPT4H1 UBE2N PHC1 NCOR2 PSMA1 LYN TNFRSF14 CCR6 PLK1 TMED3 H4C12 ANKRD28 NFATC3 RPL8 GNB3 XPO1 PSMD12 RBPJ HIPK2 COPS7B H2BC21 TUBA1B CENPT H2AC4 HSP90AA1 RPA2 ARHGAP28 INTS5 NEK2 PINK1 PAK1 ELP5 GPC3 COL4A3 RANBP2 PSMF1 SOD1 SEC24D MRPL11 GPAT3 CD320 TPX2 H2BC12 SLC43A1 CFL1 SMURF1 KIF2B RPS27A CABLES1 KCNK9 PSMB5 EPHA8 DEFB128 FBXO9 NELFA TERF2 MAP3K7 PSMD1 ANPEP KRT83 GNB5 APOA2 TUBA4A PSMD14 COG3 EP300 LARGE2 CASQ2 PDE12 SCN1A PSMB8 RIGI PDE6B HDAC10 ENTPD3 RORC NPY PSMB3 PSMD4 FKBP1B UBB TSEN2 MCOLN2 H4C8 TLR10 SF3B6 POLR2I RYK PSMB10 CSNK2A1 TOMM5 UGT3A2 ANAPC16 KLC3 RPS12 IFT172 RGCC COL4A4 CREB1 OMG PIP4K2A GLIPR1 HSPB2 DSN1 YWHAG EFNA1
Column: medi-104-e44002-s001.xlsx-Supplementary_table_6-Gene_67

Genes (290): FCN1 NDUFV3 RPL8 TFDP2 FGF17 PELI3 MSN RAN GBF1 H2BC14 DTYMK TRIM33 ARHGEF9 H2AC4 PPP2R5E TPST2 GATA3 PFKFB1 PTK2 SPON1 H2BC13 MEF2C UBE2N RHNO1 RBSN TMEM126B CSNK2A2 GTF2H4 BIN1 IL1RN LPL H2AJ ITPR2 GSTO1 POLR2C MCL1 BTRC CDK1 GDI2 NPM1 BRCC3 APOB ADAMTS15 ATP5MC2 LMNA GNGT2 KCNAB3 JUP C5AR2 RAB8A CUTC CTSC NUP88 HLA-DPA1 RXRA PPIA SEC22B USP34 KCNJ2 CHMP6 KRT19 PLK1 H4C1 H4C11 CCND3 HEY2 H4C2 MIB2 NUP205 INO80E OR1L3 H4C13 FZD6 BGN GRSF1 OCA2 H2AC16 COL4A4 PSMC2 LDLR CCT2 RPS9 ATP5ME PSMB9 TRMT44 COPA DYNC2I2 GSTM4 AKAP5 GLRA2 MRPS22 NCK2 GNG4 DYNLL1 VAMP2 NAPB DOCK2 CCNB2 BRAF BPGM EME1 PSMD10 ABCA3 BAIAP2 HLA-A CEP72 H2BC5 SLC22A2 POLR2A SPRED1 TRPC1 H2BC12 UNC5A H3-3A NCK1 PRPF31 CENPO COG1 KAT2B RSU1 H3C13 H2AB1 CCNA1 NUP107 FGG ETNK1 H4C6 ERCC2 FKBP5 BARD1 ECHS1 SYT12 AKT2 CLIC2 IFNA1 LY6H PSMB10 RPS4Y1 ATP6V0A2 VPS28 CEP43 ICAM5 LIG1 PSMB4 PSMD7 MAGOH H3C4 DENND2A B2M SLC6A5 PSMD2 CAPN10 UBC H4C4 ADCY3 PSMB8 TUBB FKBP1B RAMP2 UBB SEC13 RPL29 POLR2K AP1S3 RAB1A ABCA12 WNT4 CDC14A KDELR2 NSL1 SLC7A11 TBXAS1 GNG12 DEFB131A MYH14 RPL26 SF3B1 EDA TAF9B PSMA8 GNAT2 MAP2K1 EIF3M DTX4 PSMB3 TUBB1 EPGN MCM8 AGO2 RIN1 NSMCE3 SEM1 PSMD9 RPL21 NUP210 CMBL SREBF1 H4C14 H2BC9 PSMC6 NKIRAS2 ORC5 USP9X NLN SLC44A1 P2RY10 VAV2 GRB2 RPS10 APP TUT7 IRF3 FBXW11 MAP3K7 RBX1 PTEN GPC3 CCND2 ORMDL3 IFNA13 CHUK H3C8 DGKD DPM3 CSGALNACT1 FCER1A CD1C KIF26B MRPS30 HDAC7 PRKAR2A TUBA3C KRAS PLEKHA2 TANK H3C6 SERP1 CTNNB1 YWHAB PSMD12 PSMD6 TADA3 ADAM10 GTF2H2 NUP43 CENPU FGF3 NAPEPLD PSMD1 TCF7L1 HSPA13 CAMKK2 FGD3 PTGS2 HLA-DRB3 COL22A1 HRAS RPS6KA3 CTSA HUS1 HERC1 ANAPC10 PPP1CB UBA52 PPP2R5C ARHGEF12 BRD8 SLC16A3 ITGB3BP EXTL2 FBXL4 LCAT PSMA6 LGALS3BP H3C14 HELZ2 GUCA1B NCOA2 PSMC3 MYB SP1 LPCAT3 SNX2 RPS27A MBD6 OPRM1 RPA1 FGF9 AGTRAP PSMD13
Column: medi-104-e44002-s001.xlsx-Supplementary_table_6-Gene_68

Genes (278): NBN STAM GNG2 KIF3C PTPRS ENAH H2AX HLA-DQB2 NET1 RPL29 ST3GAL4 H4C16 H4C2 BCL2L11 PIK3AP1 RIOK1 PSMD14 DHRS3 MAPK7 FRS2 TLR4 CD1B RAN PSMB2 GRB7 CERS6 PDZD11 H4C13 CSNK1E ZNF112 PSMB3 TRAF6 CKS1B TUBA1A CYP1A1 PCTP SLC35C1 PSMB10 PPP2R1A MRPS27 ACADVL PSMB11 ALDH1A1 PSMD13 PPP2R5D POLR2H PIAS4 LCK SCTR MTERF4 CENPF APBB1IP CADM2 CETN2 KCND1 BABAM2 KIF15 TUBB4B PHF21A H4C8 GMIP IZUMO2 SPACA4 FZD5 PSMA7 KPNA1 RPS21 ANAPC7 ARHGEF15 TCEA1 SNAI1 EPHX2 HSPA4 H4C9 PSMC3 SCAMP1 COX18 MAT2A CHD1 CDC42EP3 UBE2W SRSF7 HK1 BPIFB4 H4C5 LOC102723407 PLCB1 TBC1D20 NOTCH1 H3C4 MUC15 LMBRD1 PYCR3 SLC34A2 PTPN11 PAK1 HSP90AA1 OSBPL2 GRB2 SUMO2 PARD3 GLP1R CTDP1 PSMB6 XIAP SLC22A11 CHD9 PIK3R1 TSC22D3 SLC11A2 RUVBL2 CORIN RANGAP1 KCNMB3 AASDHPPT SLC7A7 DOCK2 IFI6 AGO4 ECM1 KIF2C MZT2A GTF2F2 LIN7A UBB TRAK1 VAV3 CUL9 H2AC19 COL4A1 USP7 FIG4 TRAPPC8 RPL26 MAPK3 PPP6R3 COQ10A TUBA3E TGOLN2 ANAPC5 BRCA2 PSMB8 EIF4G3 CER1 RFC3 YES1 SLC38A9 RPS3 EDN3 H3C7 UBE2E1 ATG5 PSMD12 TFDP1 PSMD1 SKP1 FSHB FBN3 AGER H2AB1 SERPINA10 ATF3 TNKS2 H2BC9 TNPO1 ERLIN2 TFAM PPM1E CNTRL UBE2D2 ATP6V0C FBXO5 KAT2B AP1M1 HCFC1 PSMD4 KCNJ11 TNIP2 HAUS7 B3GAT3 TP53RK TSC2 ACTR1A FGF20 NAGLU UBA7 LIFR H4C6 AXIN2 PGP AP1G2 APOC2 H4C15 GRIA3 PCGF2 WASF2 HES5 KCNS3 MAPDA KIF7 FGFR4 H3C10 SPC25 RALGDS ANXA1 H2BC11 DCTN5 APOE TTC5 RPL36 NUP205 ACSBG2 FOXO3 COL1A1 CHAC1 SLC29A1 TRAF2 RPL24 MC3R GNAI2 PHC2 TUBA1B LRFN4 SDC2 KCNIP2 GPS1 CBX6 UBA52 H2AC18 RPL31 ARHGEF11 KIF5C HDAC3 PSMB7 TAF15 BCL9 KRT15 PSMC2 CRTAP MRPL48 BRCC3 ADIPOR1 FGA SSR2 ORC5 MTM1 HLA-DRB1 GNGT2 STX17 IFNA17 NUP35 CAMK2A TUBA4B PSME2 RPS15A SQSTM1 SMO IL36A HSP90AB1 ETFDH OR1L8 H2BC17 PTPRC NR2C1 GATA2 H2BC5 H4C1 ELL CYCS H3C14 CDKN2C PSMA3 PDIA3 DENND6A INO80E PGR BTBD1 CENPE
Column: medi-104-e44002-s001.xlsx-Supplementary_table_6-Gene_69

Genes (277): H2AC18 GTF2F2 SLC4A9 COL4A5 UBA52 SULT4A1 RPL5 DAB2 MICAL1 PSENEN SNW1 RIPK1 POLR2I PSMC6 H3C8 NCSTN DIS3 PSMB4 MFGE8 B3GAT3 ADCY9 AP2A2 HDAC1 EDN3 PSMD3 NCBP2 PSMA1 RBBP7 ARHGEF6 MAP2K1 NOD2 CHUK SFTPD DIAPH3 STARD13 PRKCB MUC17 C2CD3 RDH8 GNG5 PEX16 CDK1 PSMD2 HSD17B3 MAGOH CCND1 CAMK2D FGF18 VWF ELOB EXOSC1 GNB4 FGF19 PPP3CA SFN ADPRM MAP3K7 NRG3 KAT5 APOC4 SMURF1 SEC13 RAD9A H2BC15 COMP TARS1 SCCPDH H2AC4 BCHE SKP1 KCNMB3 SIRT1 H4C13 ADRA2C PSMD6 H2BC17 FGF16 SHC1 SLC6A12 ACTG1 SRC RBL1 H2BC26 MMADHC KPNA2 PRKCG PIK3CD HGS SUPT5H OR1N2 TBL1XR1 H2AC6 CLDN22 PRKAA2 H4C9 CDKN2B NMBR ATP11B RNF2 ATP1B1 FOS SPTLC3 H4C2 MOV10 H2BC12 KAT2B MMAA GNB2 B9D1 DEFB132 TAF6 SLC26A2 IFT43 TOLLIP TUBB6 BUD31 RAC1 ULK1 RPP40 THOC7 H2AX RPL22L1 MED9 RAMP1 NUP37 PSMA7 CDK2 EEF1A1 BRIP1 EXT2 ALDOC SLC12A3 SEC23A TFDP2 MYRIP GRB2 ITGB2 UGP2 CPNE3 PSME3 PSMF1 SRSF4 HSPA6 RPS7 PSMD12 STAG1 GRM6 TCEA1 IL36RN RAB1B HIF1A CARD11 RPS6KA3 H4C16 PRKACB H2AC14 AURKAIP1 GNG4 NCK1 SLC30A1 IRS2 WDR5 ACTN2 SYCP2 LRRTM4 TMEM115 H3C11 KRT38 NUP214 UBB POLE4 RPS6KA2 SORBS3 H4C1 RAB9B SDC3 NUF2 ST3GAL4 PSMB11 H4C8 H4C14 H4C6 DYNC1H1 PSMA8 H2AZ2 CEP135 BIRC5 CSNK1E CACNA1S PSMB9 U2AF2 AGO4 SEM1 HLA-DQA2 POM121 IL2RG NUP35 PPP2R5D FAU CCR6 ASB1 CYCS VAMP2 CCNB1 WWP1 PPP2CB MCM7 TUBB3 HDAC7 SYCE2 YAP1 CENPH GOLGA2 CSNK2A1 RUNX1 HSPG2 RAB10 RPL29 POLR2K PSMC3 KMT2B KIRREL3 H2BC5 NUP107 DCTN3 H2AC8 COX5B IFNA4 DLL1 PSMD1 TP53 DPM3 H2AZ1 SAP30BP IHH RABGEF1 TCF3 PSMB10 H3C15 GSR ANO10 GNRH2 CREBRF TOR1B H2AC20 ABCB11 TAP1 NDUFAF2 CYP2C19 PPP2CA GPAM SLC44A3 KANSL3 COL24A1 GTF2H5 MCCC2 ARHGEF7 VPS4A CFL1 ABCB9 NCF1 PTPN1 ALG12 EPS15 BTRC UBE2V1 KIF6 SAR1B KIF11 PVR PSMD7 FZR1 NUP42 FGB FKBPL NCAM1 POLR2G
Column: medi-104-e44002-s001.xlsx-Supplementary_table_6-Gene_70

Genes (277): SLBP ORC2 ARHGAP4 KIF27 AGRN POLR3E BABAM1 CDT1 PSMB2 TEC IKBKG NCOR1 DOCK10 MUC3A TUBB8 AP1S1 TNFRSF13C KLHL12 UBC UQCRH H2AC7 TPST1 MAPK3 KAT5 CTSK AGT CALD1 PFKFB1 RAC1 PSMB11 KRT13 PSMD10 KIF20B SLC27A6 MDK STX4 RASA3 PIKFYVE AP4M1 CAT LEFTY2 MAML2 ATR GRIN1 NUP62 ATXN3 PSMA2 ATP7B PTGS2 NDC80 H2BC21 KRTAP4-4 BLM ROR2 H2BC5 THEM4 SLCO1B3 PSMA3 TCF3 KIF5B RPL27 DYNC1LI1 INTS13 WDR4 AHCYL1 ANAPC16 CYP2S1 H3C10 JUN PSMB9 PPP2R1B PLB1 LMNA ATG9B MCM4 TUFM ETS1 EIF4G1 H2BC3 OR1N1 H4C6 EHMT2 CARD11 H2AB1 LYN HS2ST1 ATP2B1 PIK3R1 GNB3 PTEN PRKDC RPL38 MED14 CYP2E1 PDE4D FADD PRKCD H4C12 SUCLA2 TADA2B HCFC1 MAPK11 RNF7 MRM2 PIK3CA FGF3 H3C14 H3C15 JAML H2AC14 SRC CNTRL MAPRE1 VAV3 SLC2A2 RAB6A UBB PSMD4 IL36B HRAS FCHO2 GCH1 H4C4 TPCN2 TUBA1A CKM MBD3 IRS2 LSM5 COPS8 TOR1A ITGB1 CXCL2 PSMD11 PIN1 GRM6 PSMD8 EIF4E CAPZB GTF2E2 OPN5 NUP42 LCN2 RPS5 NRG1 UGT8 STARD3 GRPR H4C2 PSMA5 RARS1 SCN2B ADCY4 PSMA7 RAB7A RAB6B H3-3A WASL UBA52 H2BC9 LMNB1 ITGB8 H2BC17 RPL22L1 TGFA PSMD1 E2F4 PSMA1 MMP13 PARP8 NUDT14 H4C3 BAX NDUFS4 TUBA4A PSENEN DEFB105A CALM1 FGF9 GNG3 NFRKB GNG2 RWDD3 EMB UBE2N HNRNPH1 PSMD14 CAMK2G DCP2 GNG12 PTPN1 TUBB2A NUDT9 DLG3 ANAPC1 BCAS2 DCTN2 PRKACG SFI1 CDKN1A B4GALT1 ITSN1 PSMB8 TCTN3 PARP1 RPL35 PSMB10 CDK7 CD14 PDPK1 REEP2 CD59 CAV1 POLE3 H2AC19 PRKCI GNG13 BAG4 H2BC12 RPL23 RBL2 ARHGEF16 POLR2G KDM3A KIF2B GPX2 NCK1 TFDP1 YWHAQ DCSTAMP SFTPC NOD2 PSMB3 UCN GRK2 RBBP4 STRN HSP90AA1 HLA-DQA1 FGF4 ALDH2 SLC24A2 ACTG1 YWHAE RPL18 H4C8 MX2 PARD3 TAF9 EXT2 RAB9A TLR2 PSMD2 SUMO2 MANBA NUDC MBOAT2 NTM KIF5A MBTPS1 HAUS3 KCNG3 GNG7 NELFB COL8A2 AP2M1 PPT1 CEP70 CD180 IFNA7 PSMC1 H3C6 FOLR1 CD151 MTMR14 RPL9 GPIHBP1
Column: medi-104-e44002-s001.xlsx-Supplementary_table_6-Gene_71

Genes (263): PPFIA3 RPL4 ARHGEF3 ABRAXAS1 SMC5 SLC34A2 H3C1 NEURL1B NBN GSK3B OAZ1 UQCRQ PSMB10 RHO RPS6KA3 HDAC1 SCN2B PSMB8 GPC1 PSMB3 VAV2 KCNK3 ADIPOQ ITPR2 H2BC3 H4C11 NDUFA11 PSMB11 ESRRA PSMB7 IGFBP4 RPL30 HNRNPF ATP8A1 MGAT3 CXCL2 KRT13 H2BC14 PIK3R4 PSMC1 BSG H3-3A CEP290 ORC6 UBB IRAK2 ADAMTS12 IRF5 TPP1 ZEB1 TUBA1C DNA2 FOS ZNF830 DEFB107A ARHGEF37 SPRED3 CD14 HOMER2 RAC1 H3C6 POM121C LAMA2 CYP7A1 CDC16 KCNJ11 CD3G TCP1 CTTN CSK TRAT1 MYD88 UBC NUP153 PSMC3 ELAVL2 KRT9 PRKAA2 POLD4 USP9X GSTA4 CCNH H2AC12 NECAP2 EDNRB H2BC13 RBBP5 H3C14 DOK2 PSMB6 CENPC CXCL6 UBE2N SEC13 BSND ATF2 BECN1 GADD45GIP1 IL38 RANBP2 AGO2 SUPT5H LPIN2 H2AC18 COQ3 RPS6 ST6GALNAC3 SLC2A3 CCNE1 H4C5 FFAR2 GNG5 H4C9 H4C12 LRP2 ITGB3BP H4C8 PSMB9 MANF GNB2 CTBP2 PRKACA PPP1CB MAPKAPK2 B3GAT1 HACL1 LEMD2 MSL2 PSMD9 RASAL2 MGLL LCK EMG1 UBE2R2 RPS27A CARM1 RHAG NUDC IFT20 PLK3 AGO3 PSMD14 RXFP2 NRAS TAF13 FGF3 FGF9 HSF1 PSMD4 ADAM15 UBA52 H4C1 RPN1 NUP62 IRS2 ALB H3C7 PSMA2 RNF5 SLU7 KAT2A RPS15A CLTB PTPN6 NADK2 H2BC26 CDK9 SPHK1 PSMD1 CKAP5 LEP TXNDC5 RPL24 MLEC TMED3 PSMF1 B3GNT2 IZUMO1R PSMC2 PPP2R1B WNT2 ORC3 COL6A5 GPD2 SLC12A7 ASXL1 SRSF11 CCNE2 SFTPB CDH8 TCTN2 HRH2 SLC2A8 HS3ST3A1 H3C10 USP18 CISH ABCA9 ITGB1 EVC2 CENPE DOCK3 PRKAG1 TAF2 RAC3 PPP2R5C ADPGK SMAD6 H4C13 CABIN1 CHMP4C KIT HSD17B7 ERCC6 GGT7 HAUS5 TUBA3D LIG1 STX16 AKT3 PCOLCE H2BC17 MAPK3 PSMD10 ETNK2 SLC38A1 H3C13 TUBA4A RPL9 NECTIN3 RUFY1 NUP43 ORC4 H2AZ1 ARHGAP32 CDK4 TUBB2B PSMB5 OR2AT4 PSMD13 LIMK1 KIF3A SYK TRPM5 COX8A ARHGEF35 GPR161 CTPS1 MCM7 RAB39B ARHGEF9 TACO1 PSMB4 PPIE DENND2C SP100 NKIRAS2 EXOSC9 CEACAM6 PLA2G6 CPSF4 SHH PPP2CA
Column: medi-104-e44002-s001.xlsx-Supplementary_table_6-Gene_72

Genes (265): CASP3 COL27A1 GFPT1 TSHB ANK3 ZFYVE9 BARD1 CCNA2 CCNC PSMD13 PSMD2 RBBP5 RRM2 HIPK2 FASLG MTX1 PEX6 ARHGEF33 TUBB6 KNG1 AHSG UBAP1 UBA52 SLC52A1 ASB9 PARD6G WBP11 PPP4R2 SSNA1 RHOT1 IRAK1 CDT1 H4C4 HMGN1 INHBC APP CENPP TAF2 COX8A ORAI2 KCND3 NUP42 OPRK1 RPLP1 YWHAG CD14 NF1 ACAA1 COPZ1 USF1 PSMB5 NRG2 PSMC3 NUP85 C1GALT1C1 UBB CTSL ESAM METTL22 H3C6 MMP3 COL4A6 SLC6A20 H4C6 PSMB4 PRKN NCALD COL6A5 H3C11 CCAR2 PSME1 KDM4C HLA-DRB5 SREBF1 MAML1 PSME3 SLC38A9 SCNN1D MARK3 BCL10 ERCC3 EXO1 BST2 PLEKHG2 MYD88 MAPK3 ACSS2 GTF2E2 RPL15 PXN GNG11 GNG4 FFAR1 ARF4 CENPL NF2 UGT2B7 SLC6A19 XPO1 KRT20 NUP35 MAPK11 RB1 GNB3 ARHGEF4 NUS1 NCOA3 GPR18 DEFB106A PSMB10 NDRG1 PSMA2 PSMB11 MAPK12 MEF2C DYNC1I1 PRPF3 SEM1 RING1 POLR2L RUVBL1 H2AC14 ARHGEF11 OR10H3 PITPNB PRKAR1B MPHOSPH10 MSI1 H4C3 HUWE1 RAN MDM2 PSMA6 YES1 DUSP7 H2AC8 GNG12 CASC3 ADCY10 TYW3 SIGLEC11 FXYD4 PSMD3 CYP4F11 H2BC14 CENPA KIF21A COL8A1 RPS4Y1 LIN9 COX6C IL4I1 EPS15 RPL39L HDAC1 ULK1 KIF25 MAPKAPK2 CD151 RELA ERCC4 PSMD1 MAPK14 SERPINE1 AKT3 ACER2 TUBAL3 MAML3 HK2 IFNA14 RAG1 OPCML DST DUSP6 PLEKHA3 MYC H2AC18 PRDM9 TFPT SMURF2 CHST9 H4C5 HSP90B1 CCL21 SLC4A3 H3C15 USP46 TRAPPC10 ICOS UBE2C ALMS1 PANK1 PIAS4 TNIP2 CEP89 HCFC1 NUP155 KIAA0319 SEL1L GATA4 TUBA1A GINS2 EIF4A2 KIF2C DCXR H4C9 H4C13 C4A FBXW4 H2AC4 KPNA7 AHCTF1 PSMB7 CEP76 PSMB9 SLC2A2 H3C14 SLC17A3 KIFAP3 MRPL14 COMMD2 FZD6 GNB1 ATP2A2 ST3GAL4 DCTN1 H2BC15 MRPL3 WDR77 GNG2 PSMB3 TNFSF13 KRT9 RPS19BP1 RGL1 H2AC20 CDCA5 RNF146 S1PR3 SPTBN5 NDUFB5 HACD3 MAPK1 ABCA6 RPS6KA6 PPP2CB AHCYL2 HUS1 OSBPL10 CPSF2 SLITRK1 METAP1 INO80C ZNF467 FGF16 KCNJ2 LDLRAP1 BLM H4C2 MCM8 RPS15 COPB1 ACLY PSMD7 RPS5
Column: medi-104-e44002-s001.xlsx-Supplementary_table_6-Gene_73

Genes (258): ACAT1 PSMD6 LSAMP RAC1 PSMD14 TSC2 CDK1 POLR2H SRC RPS27A MAX H2BC1 BTD PSMB7 TSC1 NMT1 ITGB1 PSMB11 TAF13 PRKACB PSMA1 ITPR1 NUP88 SLC22A1 TOPBP1 MAP2K1 PSMC2 H4C11 H4C4 RPA2 SOS1 KCNK15 WNK4 PDS5B PLEC SSNA1 NCAPH TRIM21 ALS2CL WNT5A CYP4F22 SREBF1 GLRX H3-3A NUP98 ADAMTS16 PCSK1 PLCB2 EIF5B GNGT2 BTRC SLC9C2 PML FTL NDUFAF1 H2AC8 PTGER2 BBS9 DEDD2 UBA2 NR5A2 LAMTOR4 PSENEN PSMD12 RBP2 PSME3 CMAS SLC2A4 IL6 KLK3 KPNB1 CDC40 TKT AOC3 AP2A1 MICOS10 NUMB TYW5 MYD88 SHARPIN PRKCD CD36 H2BC9 H3C15 HSPA14 H2BC21 SSR3 KRT27 EHMT2 ARHGEF40 NUP62 LAMB3 RUVBL1 SLC1A7 HSD17B4 EXOSC4 COL5A2 TRAF2 RICTOR COL18A1 CEP192 H2BC11 MGRN1 FGF17 FRAT2 SLC6A18 SLC26A2 FNTA CACNA1E GNGT1 H4C1 DVL1 HAUS4 GTF2H4 TJP2 PPP3CA HMGA1 CHMP5 PRKAB1 HLA-DRA ATP6AP1 HCRTR2 FLT3LG HDAC8 ARID1A NRAS SLC37A1 H2AC15 MMACHC RNF111 TAF11 PSMC5 KRT20 MZT1 PRKAB2 CTSA COG7 CD300LG TBC1D24 UBE2E1 KIF2B PELI2 PSMB9 GNAT3 MAPK11 DEFB105B BRIP1 UBE2D1 RPS14 NDUFB6 ELL PLD6 RPS24 VPS45 HIRA SEH1L STAT3 GSR HDAC1 SLC30A3 SMAD4 BIRC2 PSMD13 XPC RAB1A RPL36 AIMP1 BABAM1 IFNA13 H2BC17 MRPS23 NCKAP1 NEU4 MUC7 H3C8 RRP36 ABCA10 NAPB RAPGEF3 GNB2 ARNT PPP1CA TUBA1C CEP63 PSMD1 ARHGEF12 CGA OR10H2 NEK2 H4C16 ERBB4 IL33 CXCL8 H3C12 LHFPL2 PHACTR2 PLA1A ADAMTS1 H3C10 SGF29 H2AX SAA1 SYF2 PSMD2 HLA-DRB3 IL12RB2 PSMD7 APOB AP2M1 GBA1 TUBA3E ENPP3 FBXL15 CD3G NUF2 RPS16 H2AC18 PSME2 EGLN2 PPP2R5E UBA52 ARRB1 PLOD3 IFIT1 MGAT1 H2AC14 GRIN1 RUNX1 MMP10 RASAL3 ACAD9 CDH12 VAV3 RAD21 TP53BP1 RGS13 KLHL20 H2BC3 ATR FGFBP3 PPARGC1A NAT1 TIPE3 CHCHD5 H4C13 PLA2G4A MYL6 PABPN1 H2BC12L TLE4 FSCN1 RPLP2 E2F3 COX14 KCNN4 GNG7 H3C11 CDK5
Column: medi-104-e44002-s001.xlsx-Supplementary_table_6-Gene_74

Genes (264): PPP2R1A MRPS11 DDX5 COX5A RPS19 AKT1 VEGFA KCNK17 SLC7A11 TREML1 COL18A1 MUCL1 HLA-C ACTB POM121 NCBP1 KPNA4 SDC2 MICOS13 SEM1 H3C11 APP HLA-DRB1 AKT2 TXN ASPN ELMO2 UBA52 GUSB IFT81 CPSF3 H2BC9 NUP50 PTPN11 SLITRK4 SKP1 COL6A6 KLC1 GNAI1 CEP43 MYO5A PRKG2 PAG1 EIF4G1 PSMD6 THEM4 SLCO1B1 ARNT2 ATP13A4 MLST8 PSMA5 RHOB TNFRSF21 MMP2 CEP164 BLM RPL8 PIK3R4 H2BC15 AKT3 NUP54 KMT2A THRA PSMB3 ALYREF AP2M1 CBLIF EHMT2 INPP5J ASH1L PDPK1 COL4A1 PSMB7 TAAR5 DEFB106B RPS14 RHOA H2BC17 RICTOR DYNLL1 TFF3 PSMA6 RMI2 PAK2 PDGFA SLC9A2 CHUK RPS10 EXOSC1 IFNA17 PSMB2 H2BC13 ARHGEF15 MAP3K7 RACGAP1 NGF H4C11 TBCA B3GNT7 H4C5 PSMB9 SUN1 FRS2 TUBAL3 UBC CTR9 H2BC12 H3C6 DLG3 REL CEACAM1 CDK9 TLR1 CENPF H2AB1 LIN54 SLC15A2 CXCL9 PSMD2 ARHGEF39 PLD1 STAG1 KRT27 GRK2 SRC EREG TDRD6 NEU1 TRMT112 KIF18A ABCA5 RFC4 WNT11 APAF1 H4C4 PSMD9 LCE1D SOX4 ANAPC2 HES5 TNFRSF10A AMER1 PSMD10 PSMD7 OR52A5 SKI TYMS ARSJ LRPPRC EXOSC2 CCN1 DMAP1 TIMM17B RPL22 MAPK11 PELI3 RBP1 ABCB6 VAMP2 PREB POLE PRKAG1 NUP107 MBOAT4 H2AC17 UBB PIP5K1B ADCY1 PSMA7 ADAMTS5 NUP210 PSMB11 MED12 PFN1 STUB1 HK3 ASB3 ALOX5AP SLC47A2 GABRR2 AOC2 NMNAT2 TLR5 H2AZ2 CUL2 POLE3 DENND2D INCENP GNG10 TP63 KIFC2 RAB39A MAPKAPK2 OPRL1 TAF11 NDUFAF3 FZD4 CHERP RPA1 IL18BP ACTR10 CDC73 AWAT2 PSMC2 TNFRSF11B RPS27 KIF12 GALNT1 ABL1 CSK RPL10L GNPAT H3C1 CLDN17 TMED10 GTF2H4 GNB4 HRAS SLC35A1 TOMM22 BEX3 GNG12 SCN3A RNF111 ARHGEF38 PSME3 TUBB NUP88 PCYOX1L H2AJ SLC9B1 IQCB1 CDC20 PIGP H2AC7 TMED2 CDH4 PRKCQ ATP5F1C TRPC5 ST8SIA1 AHCYL1 TUBA4B RELA GAS1 CDC42EP5 LAMB1 TUBB4A EID3 H2BC3 EDN2 H3C15 IL18 ATP6V1G2 CYBRD1 SEH1L NUP35 SCUBE3 RAE1 H2AZ1 FNBP1L BUB3 CACNA2D4 SND1
Column: medi-104-e44002-s001.xlsx-Supplementary_table_6-Gene_75

Paper: PMC12384828 (part 10 of 21)
